Paper: PMC9618568 (part 38 of 47)
Source: Rummagene, which extracts columns of genes from supplementary tables. Genes are given as human symbols even where the study used another organism, and not in the table's order.

Column: 41467_2022_34255_MOESM4_ESM.xlsx-DCT-Unnamed_0
Caption: datasets were integrated in Seurat, and batch correction was performed with the R package Harmony**1**  Supplementary Data 1
Genes (1269): MCU, SGMS1, CUBN, RASSF8, PRODH2, HS6ST2, FTL, STIM2, RAB11FIP3, ANO10, ZNF804B, STOX2, EPAS1, FGF14, TSC1, ADGRL2, TUSC3, PAX2, SPRED1, ESYT2, NR3C2, SLC60A2, NAP1L4, LENG8, CDYL, GOLGB1, IDH2, DNM3, FAT1, RASGEF1B, SMARCC1, TRPV4, MLXIPL, KCNJ15, SMS, FGF13, GPAT3, PDE9A, DNAAF9, ZBTB16, B4GALT5, ATP2B4, SLC36A4, CTTNBP2, BMERB1, CDK8, C3orf52, PALM2AKAP2, CRYBG1, FZD4, MTCH1, RIC1, RNF213, COL4A1, PRKCA, RTTN, ABHD2, ATP2B1, MFHAS1, UMOD, PPP2R3A, CGNL1, SLC22A5, SORL1, AMY2B, VMP1, PDE8B, AMPH, RAB31, CDC42SE2, SGPP2, CASK, TANC2, PLXDC2, ATL2, SORT1, GNG7, PTPRJ, TAF1D, L3MBTL4, RUFY3, HOXD3, TRPV1, NPY1R, DACH1, C2CD5, SLC5A3, PTEN, SESTD1, ERMP1, ZNRF3, ZNF385D, SPATA13, ARHGEF18, ZFAND5, UPP2, SECISBP2L, GABARAPL1, TRABD2B, MEGF9, PLEKHA6, FDX1, COL4A4, ASAP1, DENND2B, TLE1, GCGR, RUNX1, ACSM2B, AFDN, GPC5, GALNT14, PIP4K2A, CFLAR, CKMT2, TMEM63A, ATP1B1, MAPKAP1, KLF6, RIPOR1, LHX1, ADAMTS9, PPP1R21, MTHFS, SLC25A12, SPATS2, FRY, KCTD8, ZDHHC14, ATP5F1C, WDPCP, USP53, TPCN1, NFE2L2, APBB2, EPS8, RAD51B, RAP1A, ENPEP, TULP4, ACTB, SLC22A15, SNRK, LRP1B, OPHN1, FAM117B, SEMA4D, DYNC2H1, VEPH1, PRTG, CMYA5, SPAG9, PRSS23, SPOCK1, XPC, AHI1, SMAD2, METAP1, ANPEP, P4HA2, ACMSD, KIAA0825, SP100, ACSL3, NUMB, SIM1, MYO5C, PPP4R1, CMBL, MACROD1, RNF24, SDK1, DSTN, LRCH1, TTC39B, EML4, TBC1D22A, MAP3K5, RPL13, WASHC1, D2HGDH, RAPGEF5, KAZN, PCDH15, CIT, ALDH4A1, ST3GAL6, RP1, OSBPL3, MOK, OGDH, RTN3, DSCAML1, KANSL1L, MYO15B, IMMP2L, PAPLN, WWOX, ABCA6, CUX1, RHOBTB3, SCN7A, CADPS2, RHBG, SLC36A2, DAB2, EPB41L4B, NTRK2, ADGRL3, YPEL2, TIMP3, KCNH7, BECN1, PCLO, BMPR1B, GDA, TPT1, BRD9, WWTR1, MAGI3, VDR, PTGFR, VAPA, PHACTR2, CERS6, GSAP, LPIN2, SLC22A2, DYNC2I1, FGFR3, CDH1, DPYS, SCML1, FAM20C, SLC7A6, PPP1R16B, SUPT3H, GAK, TOX, YBX3, KCTD1, SLC4A7, ARHGAP42, SLC39A14, BNC2, GMDS, BNIP3L, SUSD1, IVNS1ABP, GOLGA4, CA12, VPS13A, SLC7A8, ITPK1, DOCK9, ERC1, COL4A3, GATA3, ERBB4, ABCC4, FGGY, SCFD2, GCNT2, MIA2, UGT8, ALDH2, GLYAT, ARHGAP26, PGCKA1, CREB3L2, KIF12, CDH9, POR, MAOB, IQCJ-SCHIP1, LDHB, HOXD10, HPRT1, IL6R, LGR4, NCKAP5, PLCB1, SLC25A27, BKGD, EZR, TLN2, SRSF11, BAZ1B, IL1RAPL2, HMGCR, TMEM245, TMEM101, SCN2A, KLKB1, SLC20A1, SHC3, LHFPL3, PRKX, EVA1A, EGF, ADAMTS17, NPC1, BCL9, DAB1, CLUH, TTC21B, CACNA2D1, CMIP, KLF7, CPEB2, ABCA10, CDC14A, LMF1, TOX3, MOB3B, SYNE1, MET, AK3, RNPC3, NEXMIF, RGL1, TBC1D8, HECW1, VAV2, FSD1L, AKAP13, PPARA, TPM1, CBFA2T2, ALDH1A2, MYO1B, FASTKD1, NFIA, TCF7L2, CADM1, TLE4, RAP1GAP2, GLIS1, SLC16A12, IGF1R, SYTL2, SLC47A1, SLC39A11, P3H2, EHHADH, SIK2, ARMH4, KLF9, DNER, KIAA1549, LAMA1, ZFYVE9, TBC1D4, FANCC, CNOT6L, GRB10, RERG, CTNND1, PLPPR1, DIO2, ZNF69, CDKL1, ACVR2A, ALDH6A1, ZFP36L1, CLCNKB, WWC2, PRKCZ, IGFBP7, SLC19A3, RBMS3, FAM171A1, ARHGAP29, XYLB, PBX1, UACA, COL18A1, CA2, MOB1B, BHMT, SLMAP, PAPSS2, LRRC28, WNK4, TTC38, ITGA1, SCPEP1, DAPK1, INPP4B, TAF4B, DLG2, ASS1, GNB1, WNK1, CA10, ITM2B, MB21D2, RFX3, ACOT11, SUGCT, TUBGCP2, SLC44A1, CACNA1D, SHMT1, SAFB2, ATP8B4, TNFRSF19, PLCG2, B4GALNT3, CALCR, BCL2, TMEM108, LIPA, MECOM, RNF150, PPP1R10, DIP2C, EYA1, TRIO, COL4A5, RAP1GAP, PCDH9, TUBGCP3, PHLPP1, MPPED2, LRRK2, ACTN4, ZMAT1, SEC14L1, FOXO3, NR1H4, BTD, SLC25A33, DIXDC1, GRB14, PDZRN3, PDS5B, SGPP1, PFKFB2, INSR, ATP9B, FNBP1, TACC2, MAN1A1, SLC16A7, PDZK1, DCP1A, KLRD1, HECTD2, MGAT5, POLD3, SGCD, ZDHHC13, BACH2, DCDC1, UNC13C, ZNF608, NCOR1, HNMT, TJP2, SAT1, SLC35F5, KCNMB2, LIN52, RNF19A, FREM1, GRAMD1B, EFR3A, TRPM3, MBOAT1, CCND3, ARFGEF2, SLC38A11, ALDH7A1, AGPAT3, ALDH3A2, MAGED1, SH3RF1, CLCNKA, PPARG, AK4, SLC34A1, RBPMS, SUCLG1, USP2, COL28A1, TRPM6, MSRA, TMPRSS2, SRRM4, PAH, USP43, FKBP5, ZDHHC2, PLA2G12A, TNPO1, SPP1, ANKRD11, SOX6, MGMT, GALNT17, ABCC2, ACO1, PDE8A, ELOVL7, IFT88, NQO2, SLC2A11, NPR3, PDE3A, RAPGEF6, PPM1L, SIM2, CPEB4, ATP6V0A1, STARD13, FRMD3, VPS50, SCD5, NCOA7, MYLK, EVC, ITGB8, PRLR, CTDSPL, MBOAT2, UXS1, SLC17A3, SNX29, ABCB7, SLC66A2, CCNL1, AUH, GAD1, KDM4B, STK3, TBL1X, CSGALNACT1, ARID5B, TSG101, RGS12, LDLRAD4, DPH6, ANKRD6, NEXN, SLC2A9, SFXN2, JAG1, CARNMT1, GPC6, DPY19L2, PTPRM, PLEKHA1, CKB, CALM1, KLHL3, ZDHHC3, TMEM38B, TMCC1, PRRG1, TRPM7, DOCK7, KCNK5, PAM, TMTC1, UBA5, TANC1, MAP3K21, DMGDH, MRPS6, HIPK3, TBC1D14, SLC13A1, CNTN3, FBP1, MITF, TPP2, PALS1, KATNAL2, ATP11A, MYO3B, HOXD8, RALYL, SLC27A2, SNAPC1, SLC9C1, RSU1, GALM, FREM2, PID1, ATXN1, ZHX3, CLASP2, SGMS2, PHACTR1, ALDH1A1, FOXO1, DVL3, IQSEC1, CISD1, ZNF704, STIM1, ITGA6, ITPR1, NR3C1, NLGN1, GANC, PTPN12, NOS1, SNRNP70, DUSP1, MME, SLC6A13, CALD1, SLC22A6, TRIM2, NALF1, ADAMTS16, PDK4, SNTB1, PALLD, DIAPH2, MAOA, SEPTIN6, SEMA5A, ETNK1, DEPTOR, SIK3, GBE1, EIF4G3, PRDM10, LNPEP, MLXIP, HSBP1L1, PIK3C2G, DOCK5, CBLB, EMX1, NHSL1, NEO1, PLCL1, TMEM213, MAF, TNFRSF21, AHCYL1, SLC8A1, CNTN4, MEF2A, MSN, ANK2, TSC22D3, EPHX2, IP6K1, CLINT1, CHRM3, STAM2, SETD3, BTBD3, SLC35B4, PIP5K1B, SELENOO, CHCHD3, SKIL, KNG1, ABI3BP, TSC22D2, PLEKHA7, KLHL2, OBSCN, CACNB2, SLC4A4, PLD1, MGAT4A, MED12L, DSP, GULP1, RAI14, SLC16A9, PLPP1, TFPI, RASSF4, CDH2, SMAD3, SGSM1, SETX, GPR137B, ZFAT, AGXT2, WDFY2, PRDM4, TRMT11, CDK12, GIPC2, COL4A6, SLC28A1, ELP4, BICC1, AAK1, CBR4, DOK6, ALPK3, TGFBR2, WDR6, SLC17A1, NECTIN3, ALDH1L1, LARP1, SLC25A30, SLC13A3, RBFOX1, PLEKHA2, FMNL2, PTGR1, RCAN2, DDAH1, PRKCH, CPXM2, HLF, STPG2, SEPTIN11, EPB41L4A, DNAH7, ASTN2, CACNA2D3, TNIK, HGD, CTSH, SLC2A13, TXNIP, LIMA1, SLC26A7, AFM, CYS1, IGSF3, ACTR3C, HIPK2, CD24, RUSC2, SH3PXD2A, ATP11C, PDE7B, PLG, ABCC5, TNS3, MYH10, HEXA, MSH3, SEPTIN10, GUCY1A1, PRKAG2, CRYL1, ADCY9, FNDC3B, DMD, CRPPA, NMD3, MYO10, SNX9, TACC1, HAGH, HOMER1, HDAC9, TBCD, ULK4, SHROOM3, RGN, SPEN, ACP6, FSTL4, ID2, SLC25A48, TRHDE, NRG2, CLDN16, COL4A2, CFI, PARP4, DNAJC25, B3GLCT, NT5C2, PAWR, KANK1, BAIAP2, TBL1XR1, MAGI2, LIMS1, EPN1, PXN, ME3, GCFC2, RFX7, DHTKD1, REST, NDRG1, SRGAP1, FNDC3A, EFNA5, SLC25A36, NOX4, TINAG, FBXO21, RELL1, ATP6V0A4, MALT1, WIPF1, CAMK2G, TUT4, KCNN3, CLDN10, FOXP2, FHIT, DST, ROCK2, SPIN1, GLIS3, GADD45A, CDK14, RGS6, THSD7A, GP2, MSH2, GPR155, MAST4, PEPD, CACNB4, MRPL1, PPP1R13B, HOGA1, SLCO3A1, MAPK10, OSBP2, KCNJ1, BMPR1A, EDA, IQGAP2, NR6A1, COL27A1, MTSS1, SASH1, RABGEF1, CEP135, PTMA, PLXNA2, THOC2, MAN1C1, CERS4, GPRIN3, ST6GAL1, KLF13, ENOX1, SEMA6D, TBC1D16, DPEP1, ARNT2, NOS1AP, PTGER3, MARK1, DEFB1, ABTB3, NFE2L1, LNX1, LRMDA, BLNK, AP3D1, SLC1A1, PAPPA, BBOX1, PLEKHD1, MCF2L, CDC14B, MAP2K6, TLK1, WSB1, TIPARP, SETDB2, PTH2R, XPR1, ARAP2, ZFHX3, PPP2R2B, UBE2E2, KIF16B, LEKR1, MTSS2, PROX1, RORA, CCDC148, CCDC178, SHB, LRP2, PTPN3, FRMD4B, TMEM116, UGT2B7, KITLG, TOM1L2, SRGAP3, NEBL, SKAP2, RNF152, TCF24, C1GALT1, PUM3, ELF1, SPTBN1, RNF212B, FERMT2, MGLL, PRICKLE2, CABLES1, MAP4K3, ATRN, PWWP2A, SFRP1, PEBP1, TBC1D19, PHYHIPL, SPEF2, GSDME, TJP1, PACRG, ZHX2, DNAI4, GALNT2, TRIM50, MIOX, DOCK8, JAK1, ARL15, SRD5A1, SLC25A29, GAS6, WDFY3, SLIT2, SLC12A6, EXOC6B, SH3GL2, OGT, KL, ACSS3, THSD4, SLC7A7, ACSF2, ARFGEF1, MFF, MAML2, RGL3, LUZP1, GON4L, ACADVL, TSC22D1, SETBP1, NNT, BSG, RRBP1, HMCN1, NTN4, CLASP1, TBC1D9, WWC1, MALRD1, ZBTB20, NAALADL2, FTCD, BHMT2, NRCAM, FBXL17, REXO2, PDE3B, RPS6KA2, HMGB1, SSBP2, PBX3, FAM228B, ABAT, APP, TTC28, CNTNAP3B, CELSR1, SLC12A1, DENND1A, CDR2, PAX8, FN3K, NFATC3, ARHGAP5, CYP4V2, CHL1, PRKN, MYO9A, TPD52L1, STAC, PHF21B, CLIC4, CACNA1E, IDH3A, RFFL, GSE1, CEMIP2, ANKS1B, ST7, SAMD5, HSP90B1, SPPL2A, EYA2, B4GALT1, ICA1, ARHGEF10L, SLC5A12, SH3YL1, MTX2, EPB41L3, GLG1, MAST2, LRRFIP1, ACSL4, NEDD9, TM7SF3, IPCEF1, SPATS2L, CTNNAL1, TP53BP1, DHRS3, PLCB4, APLP2, SLC45A4, CCDC30, B2M, CNNM2, ARHGAP24, KIAA1217, MYO5A, RAD9A, KANTR, ADD1, WBP1L, TPD52, UBA1, CYP3A5, SNED1, ZNF385B, SF3B1, EMX2, PDE4D, NFIB, FIGN, KSR2, FUT8, PRKG1, MDFIC, PTPRD, RALGAPA2, RASAL2, HHAT, P4HA1, SORCS1, EPB41L5, PKHD1, GPRC5B, DMXL2, NPIPB5, VAV3, CDHR3, SCN3A, EBNA1BP2, PTH1R, ERRFI1, MSI2, SLC24A3, HIF1A, HSD11B2, STX18, SYNE2, RANBP17, ADHFE1, SNX5, GLS, PDLIM5, RNF10, NPLOC4, CCNB1IP1, RHOBTB1, HSP90AA1, CACHD1, CMC1, RHCG, ITGB5, RRAS2, DCUN1D1, USP24, NEGR1, ACACB, SLC12A3, SALL3, FZD6, ACSS1, TGFBR3, GPX3, ATG7, AP3S1, UHRF2, SNTB2, CDIN1, CYRIB, RARB, PDXK, DENND1B, OSBPL1A, ITPRID2, ITPKB, LMO7, OSBPL10, PLEKHA5, DCDC2, MAP4, TPST2, LARP1B, ATP8A1, UNC13B, FHOD3, SLC12A2, DEPDC1B, PDGFC, LMBRD1, ACSS2, PTPRG, HPN, DZIP1, AKAP8L, INPP5J, KCNJ16, TBC1D8B, KIF21A, EGFR, SPTLC3, DGKH, PRUNE2, WDR72, MAP3K15, RAVER2, SAT2, ATXN7L1, RREB1, ACP3, PBLD, SOX5, LIMCH1, PLEKHG1, BACE2, TOB2, STX7, ASPA, FAAH2, TANGO2, AASS, DNM2, MROH7, ESRRB, DENND2A, CYB5A, DMXL1, LRP6, FMN1, EEF1D, PHACTR4, SLC15A2, CAMKMT, UNC5C, PPM1B, ELL2, SNX10, TTC7B, CDK10, ACSM2A, ZNF75D, ARHGAP6, FARP1, BOD1L1, FAM110B, NRG3, KIFC3, AGMO, COX20, MACC1, DIP2B, SNX30, HSPA12A, EEF1A1, ITGA2, SEPTIN9, LRRC8D, SLC2A4RG, ALCAM, TMEM232, PDZD2, PREPL, SIN3B, TFAP2A, FRAS1, ACADL, NRP1, TMEM52B, NINL, PER1, CDCP1, ESRRG, RAPGEF3, ARHGAP32, ARSB, STK39, ALDOB, TSPAN14, SORBS1, HPCAL1, SMURF2, PCSK5, PLIN5, AGPAT5, EXOSC7, ABCA5, COBLL1, HK1, SAMD4A, RYBP, XKR6, TSTD3P, SVIL, ARHGEF3, FAM13A, CALB1, FGD4, GLDC, WLS, SRRM2, CDC42BPA, STON2, EXPH5, TNS1, SLCO4C1, BCL2L1, EPS8L2, SLC25A42, HIP1, TENM4, CHPT1, PDE1A, ARHGAP10, STK33, PITPNM2, PDE1C, PLXNB2, SH3BP4, ROR1, ANKH, MTARC2, ZEB1, CRIM1, LRBA, SHANK2, SIPA1L3, LPCAT2, ABCA9, TENM1, NRIP1, HNF4A, PKP4, AGAP1, SLC43A2, PCK1

Column: 41467_2022_34255_MOESM4_ESM.xlsx-CNT_PC-Unnamed_0
Caption: datasets were integrated in Seurat, and batch correction was performed with the R package Harmony**1**  Supplementary Data 1
Genes (1289): CCDC178, DENND2A, RASA2, KLHL13, MYO10, HECW1, IL6R, ARHGEF28, GOLGA4, CRYBG1, HGSNAT, CYRIB, ZFAND5, GANC, NCOA7, ARRDC3, LSAMP, CASZ1, DCUN1D1, GPCPD1, SLC27A2, FKBP5, KIAA0825, RRBP1, IQCK, SORCS1, TIPARP, MAGI1, UBL3, CEP135, MLXIPL, FDX1, RBPMS, MYO9A, PIK3R1, EEPD1, PXN, AGAP1, PPP2R2B, ACSS1, LRMDA, ITPRID2, TNS3, PDZD2, ADK, KRT19, MLLT3, CKB, IFT88, GRAMD1B, KCNMB2, SLC7A7, STAC, NRCAM, PLCB1, PUM1, MOB1B, HOOK2, MRTFA, CKMT2, TENM1, INSR, HMGCS1, MALRD1, PLXNA2, ARHGAP26, MAP4, CA10, CLCNKB, SEMA5A, PAPSS2, STK32B, MTARC2, GNB1, ABI3BP, NEBL, SLC11A2, PHF21B, ABCC4, RAP1B, MBOAT1, TBC1D19, OSBPL1A, RABGEF1, SYNE2, ARHGEF10L, MAP4K5, TSC22D2, PRODH2, ADHFE1, SLC60A1, RHOBTB3, MAPK8, CNTN3, IGFBP7, DOCK8, EPS8, USP36, MYO5A, ZHX2, SHMT1, TBC1D9, ENPEP, EYA4, TPD52L1, KCNK5, ZNF69, TTC39C, TBC1D4, ADGRV1, ACTG1, SORBS1, ZFAND3, FAM81A, HNMT, ARHGEF3, FYB2, MPC1, SRSF11, HEXA, SLC12A1, PAPLN, PAH, ADAM22, GP2, PTPN3, C2CD5, ITPK1, CSGALNACT1, LRRFIP1, SEPTIN11, DIAPH1, BOD1L1, MBP, FNIP1, RPH3AL, PXDNL, PAX8, SEMA3C, MYLK, MAP3K21, CARMIL1, RHOBTB1, NPAS3, HDAC7, PAQR5, LMO7, NLK, NLGN1, SSH1, SON, GDA, RAB40C, ARHGAP17, PCGF5, RASGEF1B, CACNA2D3, CCDC12, KCNC4, TMEM51, PRKCQ, PDE7A, FAM184A, FRAS1, RTN4, ABCC2, FMN1, RHBG, WDR72, PTH2R, MCCC1, RGL1, CRIM1, SORL1, AFF1, KL, ITGAV, MED13L, SPEF2, CREM, SLC8A1, KHDRBS3, PER1, ACAT1, ACVR1B, FAM20C, ZNF518A, RP1, SLC2A13, NHSL1, SMAD3, CACNB2, TAF3, SLC7A8, DPY19L2, SLC17A1, CADPS2, BNC2, GALK2, PDE1C, ZNF676, HNRNPDL, PPM1L, TRAF3, PITPNC1, ANGPT1, PDK4, DIP2C, MAP3K13, SEPTIN9, GOLGB1, MIDN, FTL, H3-3B, PRLR, SNTG1, TTC39B, CHPT1, ADAM10, SLC13A3, DST, SLC25A29, GLIS3, LRP6, SMYD3, CERS6, ASTN2, CALCR, RTTN, NFX1, CWH43, TXNIP, PBX1, SLC20A1, TPM1, IMMP2L, TWSG1, CAMK2G, AFAP1L2, ESRRG, ACACA, GLUD1, SLC35B4, DMTF1, YAP1, PRTG, AMD1, WLS, PLPP4, ROCK2, DOCK4, PANK1, SPIRE1, TM7SF3, SLC43A2, DAB1, MYO15B, ALDH3A2, HOXB3, ALDH4A1, PDLIM5, LDLRAD4, TMEM72, PLIN5, KIZ, SORBS2, ZNF385D, NUP214, EPCAM, TNFRSF19, ZFP36L1, USP53, IL6ST, INPP5J, ANK2, PDE5A, KIAA1549, ANK3, ACSM2A, ATP9A, HIBCH, TGFBR3, CBFB, ZNF280D, DCLK2, ZNF75D, DNASE1, NRIP1, BANP, PLEKHA5, FAM13A, SLC49A4, ACTN4, CAMK2D, FREM1, NELL1, RTN3, PCF11, MBNL2, HIBADH, EPB41L1, PIGQ, GPC6, ANKRD13A, WWC1, MSN, D2HGDH, CADM1, NR3C1, ADAMTS17, CABLES1, SLC25A33, CHL1, PRPF38B, EEIG1, B4GALNT3, ACSS3, DSE, AASS, ATP11B, CNNM2, CDK6, RLF, HMGCS2, PDE7B, DGKH, STAT5B, PDZK1, PHACTR2, CDC42BPA, SIM2, MYEF2, MPDZ, DOCK7, ARMH4, STXBP4, IMPA2, MST1, PCDH7, ACSL4, SLC16A10, ZBTB16, BRD10, SCIN, ASS1, BABAM2, KLHL20, EGF, FBXL4, SNX30, CRTC3, NEDD9, SLC22A23, PDE10A, TMEM178B, NRK, KIF13B, SREBF2, SETBP1, LRRC8D, ARHGAP6, SRRM2, VPS37B, ASAP2, CLCN3, CFLAR, ZDHHC3, PALM, MEF2C, CTDSPL, UQCRH, UMOD, SCD5, CNTN4, TOP1, TFAP2B, SHROOM4, ATP8A1, NFIA, MTAP, MAOB, NR2F2, RB1CC1, RIPOR1, KIAA1671, TRIM24, PFKFB2, ACMSD, L3MBTL4, NLGN4Y, SGK1, PLEKHH2, ACSF2, AIF1L, MECOM, ACVR1, CC2D2A, TNS1, SGK3, GADD45B, PTK2, NASP, FMNL2, OXCT1, TMCO4, NCKAP5, GPR155, ACP3, ARHGAP18, GALM, PEPD, RNF149, SLC22A5, NHS, NAPA, KIF21A, HES1, SCPEP1, TMPRSS2, RNF19A, VDR, EXPH5, SREK1, CPVL, PSAP, CCND3, ST6GALNAC3, SP100, ERBB4, FLNB, TLN2, CD58, UVRAG, GALNT18, CHSY1, COL4A3, CLCN5, FAT1, EXOC6, SPATS2, FAM107B, LNX1, STK33, BARX2, SH3BGRL, STPG2, FGGY, SLC28A1, CYSTM1, MAL, SPEN, TOP6BL, RAI14, EFHD1, LAMB1, HOMER1, P4HA2, TTC28, SMARCA2, TRMT9B, ARHGAP29, RGS6, CYP3A5, KCNJ3, FANCC, LMF1, ATXN7, TPCN1, GHR, ROR1, CALD1, BBOX1, FMO4, ABCA10, CFI, RGL3, PDE3B, ATP1B3, GAB1, GLS, DAAM1, SPP1, SCN7A, GLIS1, COBL, TRA2A, FXYD2, GPX3, MYO1E, JADE1, ZFAT, BKGD, EVC, DNAH14, ZNF462, CHRM3, PUM3, NFAT5, HS6ST1, LAMA1, RALGAPA2, ZNF141, FER, GCNT2, SGIP1, ASB3, LYPLAL1, BLNK, CIT, TFAP2A, ATP1B1, TPST1, SMIM5, PTPN13, KCNIP4, RAP1GAP2, PKM, ARIH1, NUP98, ZDHHC14, CPQ, ACSS2, ACO1, PLCL1, AP3B1, TEAD1, FHOD3, MME, RBBP6, BTBD9, ENTPD5, ERMP1, RDX, TJP2, CHD9, SH3BP4, CMBL, CDC42BPB, DPEP1, PTPRJ, DENND1A, GADD45A, BCAS3, HIVEP2, UST, ACTB, AGMO, PSMA1, SRGAP1, TBL1X, FRMD4A, ST3GAL4, MIA2, NR4A1, OXR1, MARK3, GATA3, HUNK, MSR1, GGNBP2, SLC44A1, ARID1B, BTG2, MTHFD1L, RNF150, SH3GLB2, ITGA2, CRY1, SUSD4, SLC3A1, SLC13A1, JUND, SLC66A2, CDC14A, HNF1B, RNF152, PRKCA, RREB1, SLC38A2, XYLB, PTAR1, CAB39, ARHGAP44, SASH1, TSPAN14, FNDC3A, ZNRF3, UGT8, MAPK4, EYA3, SQSTM1, HIVEP1, RDH10, GSAP, PLS3, POR, STARD13, BAIAP2, RBFOX1, SYK, ABTB2, BAIAP2L1, SOBP, NPAS2, MYO5B, TBC1D8, PCDH15, WBP1L, DZIP3, ENO1, ALDH6A1, NECTIN3, GRB14, PPP1R9A, MICAL3, SNX2, DIXDC1, LIMA1, ATP11C, DTNB, GOLPH3, ADD1, GPRIN3, FRMD3, DUSP6, TAOK3, AFM, EXOC6B, HDAC4, FUT8, HDAC9, KLHL2, CERS4, ITPKB, TMTC2, UBE2E2, DACH1, ABCB1, NFATC3, TSPAN5, CHCHD3, BTD, XPO1, FOS, SPPL2A, TFPI, CALM1, PTBP3, KIF12, ZNF331, SYNE1, ZNF385B, RASSF4, FSTL4, GIPC2, F11, TMX3, DHRS3, CMTM8, LRP2, TTC21B, SOX6, SOX5, LIPA, PPP2R1B, AK4, SUCLG1, NF2, PISD, HAGH, KAZN, RAI1, EPAS1, TGFBR2, EFNA5, MAP3K15, FAAH2, PRP4K, DPH6, LIN52, ADAMTS16, CYB5A, LCLAT1, SAMD4A, SLC12A3, EHHADH, GPRC5B, SLC38A11, DAB2, SAFB2, GNG7, SLC22A6, GPATCH2L, ADAMTS9, SLC6A13, AHCYL2, NMD3, TLE4, SCMH1, EML6, DEPTOR, TRPV4, SPAG17, PRKCE, PFKFB3, EMX1, RNF10, CA2, CTNNA1, PDE3A, PLPPR1, HPN, ABO, PARD6B, RASGRP1, PEBP1, RORA, ZNF277, CASR, BNIP3L, AGBL4, GABARAPL1, SEMA6D, RAB11FIP3, TUT4, ERICH1, PDE8B, KIF26B, CALB1, ATP1A1, TRAK1, TRPM7, UBA5, PRKX, CMSS1, RALBP1, THSD7A, CCDC144A, ANXA2, TRMT11, RALGPS2, BICD1, RBBP8, CLUH, LAMC1, ALDH1A1, TBC1D8B, TCF12, TANC2, AKT3, SIK3, REST, GSE1, ST6GAL1, SGPP1, ALCAM, HACD3, AHI1, EHBP1, CACNA1E, SLIT2, EBNA1BP2, UGT2B7, CGNL1, SCFD2, PRDM16, KLKB1, SHB, IQUB, ZC3HAV1, SGCD, ATF6, ITSN1, WIPF1, ECHDC1, FOSL2, SLC12A2, MAL2, KDM5A, NALF1, DNAJB6, CDK10, HIPK2, PIM3, PRKAG2, POLD3, CA12, MPPED2, SNX5, SEPTIN10, CNTNAP3B, PCSK5, HSD11B2, CNTLN, SLC4A7, USP2, ARSB, AEBP2, CAP2, ESRRB, NKTR, COBLL1, GRHL2, VEPH1, MTSS1, DPYS, BHMT, MAP3K14, P3H2, ATP11A, CEMIP2, PLEKHG1, HOXD10, TSC22D3, PRKD1, JMJD1C, EML4, BCAR3, FGFR3, DOT1L, CDHR3, CRPPA, MAP3K1, ACSM2B, ZC3H13, PHTF2, DMGDH, ANKRD12, IER3, KCNQ1, PLPP1, ATXN1, RGN, TMEM232, PLA2G12A, ST3GAL6, LIN7A, HMGB1, DOP1B, SORCS2, BMPR1B, BHLHE40, IPCEF1, FBXL2, GTF2IRD1, EIF2AK3, CD2AP, GLG1, ZEB1, SHTN1, SH3BP5, SLC15A2, TRPM6, FNBP1, MSRA, ARHGAP10, WWTR1, DNAJC1, LIMCH1, SPTLC3, STIM2, FTCD, COL4A5, SVIL, KANTR, SLC17A3, PPP4R1, LUC7L3, REPS2, RBM47, COL27A1, KITLG, CDK14, ANKRD26, PTGER3, CEP43, CRYL1, PLG, SCNN1B, PGAP1, CCDC30, PLEKHA6, SUSD1, ARSJ, RIC8B, RAB11FIP2, SUGCT, MAP4K3, DHTKD1, MAP2K6, GON4L, CELSR1, NUAK2, CTTNBP2, TENM4, FBXO21, GDF15, MERTK, JARID2, ENAH, MYO1D, UBE2E3, MAP3K5, KDM4B, PTPN21, CDH1, MCF2L, NPR3, PCDH9, EPHX2, RAB10, HGD, NFE2L1, VPS13A, LATS2, ABAT, RHCG, SLC25A48, ERRFI1, FBXL5, CACNA1D, CLDN16, MRPS6, SLC25A25, DNM3, NOX4, ADAM9, SCNN1G, ANKRD33B, TPM4, AHCYL1, ARID5B, FGF14, RIMBP2, SELENOO, ACSL1, SCN2A, HIP1R, TOX, CPEB2, RUNX1, NFE2L2, SPTBN2, SLC9A4, RCAN2, WNK4, ZSWIM6, CDH2, SH3RF1, DOCK5, TCAIM, MAOA, CPM, TGFBR1, LIFR, ROR2, PHACTR1, MID1, NELFA, FAM227B, SCN3A, REEP3, KCNK13, PLOD2, RERG, SLC38A1, SEC14L1, GBF1, COL4A6, MITF, FGF9, RAB11FIP1, BRD9, LIPH, RCOR1, MAF, ZNF208, XPR1, RANBP2, ADGRL2, KLF7, CLIC4, PCLO, GSR, PLCL2, PRUNE2, NAA16, DEFB1, NAALADL2, TAF1D, DDX24, ANXA11, PDGFC, ARHGAP24, SLC7A1, N4BP2L2, ESYT2, TCF7L1, RRAGD, PTH1R, MTMR10, MYH10, AAK1, FNDC3B, JUP, B2M, ANKS1B, FAM171A1, RETREG1, NDRG1, DIAPH2, ANKH, GALNT14, AUTS2, TOX3, SLC19A2, MCU, TBC1D1, RASSF8, TBC1D14, ATP6V0D2, KNG1, KIDINS220, PAPPA, AFMID, PDE1A, TGS1, TLE1, PTPRG, FAM13B, CYFIP2, TBX2, STAT3, SLC4A4, SPAG16, NEK1, PDCD4, ATP13A3, IGF1R, ZFP36L2, PRKG1, AGPAT3, TIMP3, NRG1, CFAP69, SNX14, GLDC, GNAI1, MAGI2, ATP8B4, CIRBP, FARP1, TANC1, VCL, DZIP1, AGXT2, LPCAT2, GOLM1, SLC35D1, SGPP2, NR3C2, RAPGEF1, ZHX3, ARHGEF7, ITPR2, EIF4G3, PPARG, CUBN, CPEB3, HMGCR, ZMAT1, TINAG, GLYAT, ZNF804B, ALDH1L1, GPR39, PPP1R21, TMEM178A, MTUS1, LRRC1, ARG2, DYNC2I1, SIPA1L1, SHLD2, GPC5, GALNT11, HNF4A, LMNA, OSBPL10, TNFRSF21, KIAA1328, PTPN4, TRAPPC9, SSH2, SLC16A12, VAV2, PPARA, ALDH1A2, PPP2R5E, NIPAL1, FOXP2, TSHZ1, MTHFS, PAPSS1, PTPRD, CLDN10, CCNL1, PPFIA2, GNGT1, NPEPPS, PPARGC1A, FIGN, BHMT2, TFRC, GRB10, GRIP1, TCF7L2, PACSIN2, GPR160, BRAF, LEKR1, HOXD3, PDE4DIP, DCDC2, SGMS1, BRD2, CCDC198, IQGAP1, RNF212B, SLC2A9, OPHN1, ABCA5, DUSP1, TTC38, PTGR1, PKP4, TLK1, ZNF43, SLC60A2, PPARD, OGT, CDH9, MYO6, AGO2, MGAT5, FRMD4B, ZNF608, ZNRF1, MACC1, NFKBIZ, TRPM3, BICDL1, KCTD8, PCNX4, STAM, SLC45A4, STAG1, ENOX1, NTRK2, MOB3B, FOXO3, ATP8B1, SAT2, SEMA6A, FAM110B, ANPEP, VWA8, AQP2, WSB1, PPP1R16B, TNIK, SIM1, ALDOB, SCML1, RASAL1, GLCCI1, PHF3, HK1, MAST4, RBMS3, PALLD, SLC16A9, INPP4B, AMY2B, RFFL, HIP1, ITGA1, NRG3, ZNF704, ELOVL7, RAD51B, SYTL2, ARL15, KLF9, MYO1B, SLC5A12, CECR2, CSTPP1, MFN1, HOGA1, SLCO3A1, RANBP3L, PACRG, B4GALT1, WNK1, KCNIP1, CPEB4, SLC36A2, SH3TC1, AKAP9, GUCY1A1, HADH, ARHGAP42, LARP1, AIG1, PSMG2, CROT, UBE2K, RAPH1, UPP2, SLC9A2, EDA, PLXDC2, GBE1, UBE2H, DSCAML1, KSR2, P4HA1, GAREM1, PIK3C2G, TMEM117, MAPK10, PAK1, TRIP11, RALYL, CREB3L2, SLC1A1, PTP4A2, PDE4D, EEF1A1, MIOX, PLEKHA2, TUBGCP3, LHX1, PFKP, GAB2, SNTB1, KCTD1, TACC1, TNRC6A, SLC47A1, SRGAP3, SLC23A2, SLC12A6, SLC5A3, COL4A4, ASPH, RAB6A, NQO2, PALM2AKAP2, ERCC5, CCDC148, ALDH2, RASGRF2, ITGB5, PPFIBP1, ERC1, SLC25A42, BACH2, FRY, ITGA6, MINDY2, THRB, LRRK2, PPP1R13B, TPD52, HS6ST2, SAMD12, FBP1, BICC1, RNPC3, AKAP13, PGCKA1, ZNF10, SH3YL1, ZNF98, NOS1, AAGAB, PCK1
